Paper: PMC5290459
Source: Rummagene, which extracts columns of genes from supplementary tables. Genes are given as human symbols even where the study used another organism, and not in the table's order.

Column: srep42087.nxml--Symbol
Caption: expressed at significantly higher levels (n = 618) or lower levels (n = 272) (**Table 2**)  Top genes expressed at higher mRNA levels in response to fingolimodFGL2MS4A7CYBBCLEC12AIRAK3DUSP6MNDACLEC7APLEKLRRK2MS4A6ALYNCD68
Genes (13): CD68 CLEC12A CLEC7A CYBB DUSP6 FGL2 IRAK3 LRRK2 LYN MNDA MS4A6A MS4A7 PLEK

Column: srep42087-s2.xls-Supplementary_Table_S1-Gene_Symbol
Caption: Supplementary Table S1
Genes (299): ACP3 ACSL4 ADGRE1 ADGRE2 ADGRE3 AGO4 ALDH2 ALOX5 ANKRD50 ANPEP ANXA2 ANXA5 AOAH AP1S2 APAF1 APLP2 AQP9 ARHGAP18 ARPC3 ARRB1 ARRDC4 ASAH1 ATP6V1A ATP6V1B2 B4GALT5 BAZ2B BLNK BLTP3B BMP2K BTK C19orf38 C3AR1 C5AR1 C9orf72 CASP1 CAT CCDC50 CCDC88A CCR1 CCR2 CCR7 CD14 CD163 CD180 CD1C CD300E CD36 CD58 CD68 CD74 CD86 CD93 CHD9 CHST15 CIITA CLEC12A CLEC4A CLEC4C CLEC4D CLEC4E CLEC7A CNEP1R1 CORO1C COTL1 CPNE8 CPPED1 CPVL CSF1R CSF2RA CST3 CSTA CTSC CTSH CTSS CTSZ CX3CR1 CYBB CYRIA DAPK1 DAPP1 DIAPH2 DMXL2 DOCK5 DUSP6 EAF2 EFHD2 ENTPD1 EVI5 F13A1 FAR1 FCER1A FCER1G FCGR2A FCGR2B FCGR2C FCGR3A FCGR3B FCN1 FGD4 FGL2 FGR FLT3 FPR1 FPR2 FPR3 FTL GAB3 GALNT3 GAPT GCA GLUL GNB4 GNS GRK3 GRN GZMA GZMB HCK HERPUD1 HLA-DMA HLA-DMB HLA-DPA1 HLA-DPB1 HLA-DQA1 HLA-DQA2 HLA-DQB1 HLA-DRA HLA-DRB1 HLA-DRB4 HNMT HNRNPU IFI30 IFNGR1 IFNGR2 IGSF6 IL13RA1 IL3RA IRAK3 IRF8 ITGAM ITGAX JAK2 JAML JCHAIN KCTD12 KDM1B KMO KPNA2 KYNU LACTB LILRA1 LILRB2 LIPN LPCAT2 LRP1 LRRC25 LRRK2 LST1 LTA4H LY86 LYN LYST LYZ MAN1A1 MANBA MAP3K5 MARCKS MBOAT1 MCTP1 MEF2C MEFV MEGF9 MIS18BP1 MNDA MPEG1 MS4A14 MS4A4E MS4A6A MS4A7 MYBL1 MYO1F MYOF NAGA NAGK NAIP NCF2 NFE2L2 NLRC4 NOG NOTCH2 OGFRL1 OR14J1 OR2M3 OR4F17 OR4F5 OR5B17 OR5D18 OR5I1 OR5P2 OSBPL11 P2RX1 P2RY13 P2RY14 PAK1 PARP14 PDK4 PEA15 PECAM1 PGD PICALM PIK3AP1 PIK3CG PILRA PLA2G7 PLBD1 PLCG2 PLEK PLSCR1 PLXDC2 PLXNC1 PPT1 PRR9 PSAP PSTPIP2 PTPN12 PTPRE PYGL QKI RAB31 RGS18 RGS2 RHOQ RIOK3 RNASE6 RNF130 RP2 RTN3 S100A12 S100A9 SAT1 SCARB2 SCIMP SCLT1 SCPEP1 SHTN1 SIDT2 SIGLEC9 SKAP2 SKIL SLAMF7 SLC15A4 SLC16A6 SLC20A1 SLC7A7 SLFN11 SNX10 SNX18 SORT1 SPOPL SPPL2A SRGN ST8SIA4 STX11 STX7 SULF2 SUSD1 SYK TASL TBC1D9 TCF4 TFEC TLR1 TLR2 TLR4 TLR6 TLR7 TLR8 TMEM165 TMEM62 TMT1A TNFAIP2 TNFSF13B TPMT TUT7 TXN TYROBP UBE2D1 UBE2W UGCG VAV3 VCAN VMP1 VNN1 WARS1 WDFY3 WSB1 YBX3 ZNRF2 ZSWIM6
